Gene lists read by software from the paper's tables and supplementary files (Rummagene). Names were converted to human gene symbols, whatever the organism studied; row order is not kept.

Genes (142): ABCA4, ABCC5, ABHD2, ACOT11, ALDH1A3, APLP2, APP, ASAH1, ASB13, BEST1, BHLHE40, BMP2, BMP4, BMP7, BSG, CA14, CANX, CDO1, CDR2, CLDN19, CLIC6, CNDP1, COL8A1, COL9A2, COLEC12, CPEB4, CPVL, CPXM2, CST3, CTNNAL1, CTSD, CTSV, DHRS3, DRD4, ECHDC2, ELN, ENPP2, EZR, FAM107A, FAM13A, FAM174B, FGFR2, FRZB, GALNT1, GALNT10, GEM, GJA1, GNG11, GNS, GPR143, GPRC5C, GSTP1, GULP1, HSPB1, INPP5K, ITGA6, ITGAV, ITM2B, KRT18, KRT8, LHX2, LIPG, LRAT, MFAP3L, MT-ATP6, MT-ATP8, MT-CO1, MT-CO2, MT-CO3, MT-CYB, MT-ND1, MT-ND4, MYRF, NFE2L1, NHERF1, NOG, NPC2, OSBPL1A, OTX2, PCP4, PDPN, PLAC9, PLCE1, PLD5, PLXNB2, PRDM16, PRNP, PSAP, PSAT1, PTGDS, RBM47, RGR, RLBP1, RNASE1, RPE65, SCARB1, SDC2, SEC14L2, SERPINF1, SERPINH1, SESN3, SFRP1, SFRP5, SGK1, SLC16A8, SLC22A8, SLC29A4, SLC2A1, SLC39A12, SLC45A2, SLC6A13, SLC6A20, SLC7A2, SLC7A5, SLC7A8, SMC6, SOSTDC1, STRA6, STRIP2, SULF1, TACC1, TEX2, TFPI2, TIMP3, TMEM205, TMEM98, TNFRSF14, TPP1, TPRN, TRPM1, TRPM3, TSKU, TTLL4, TTR, TYRP1, UBAP1L, VAT1L, VEGFA, VEPH1, WFDC1, WLS, WWC1
Column: 41467_2022_31707_MOESM3_ESM.xlsx-Reference_RPE_Gene_Set-Gene
Caption: as described in ref. 43, with lines from 47 individuals successfully reprogrammed (Supplementary Figs. **1**)  Supplementary Data 1

Genes (230): ACOT1, ADA, AK4, AKAP12, ALDOA, ALG12, AMPH, ANXA3, ANXA4, APOE, ARFGAP1, ASAH1, ATP13A1, ATP5F1C, ATP6AP1, ATP6V0A2, ATP6V0D1, BCAT1, BRD9, BSG, C1QTNF5, C1R, CANX, CAPRIN1, CBFB, CD82, CD9, CDIPT, CDV3, CEP44, CISD2, CLCN7, CLGN, COMT, COQ6, CPPED1, CPXM2, CRABP1, CRYM, CSRP2, CTTNBP2NL, CYBC1, CYP20A1, CYP27A1, DBN1, DHRS13, DHRS7B, DPAGT1, DPYSL3, DR1, DSP, EFEMP1, EGFR, EIF2AK2, EIF4B, EML4, ENO3, ENPP2, EPS8L2, ERMP1, ERO1A, EXOSC5, FAHD1, FAHD2A, FAM162A, FDFT1, FDX1, FEN1, FHIT, FKBP3, FRZB, FUCA1, FUCA2, GAP43, GCA, GLUL, GM2A, GPNMB, GPR143, GPRIN1, GPX1, GSTP1, GSTT2, GYS1, HIBADH, HM13, HMGB1, HOMER3, HSD17B12, HSP90B1, IGBP1, INPP1, ITGB4, ITPA, ITPR1, JPT1, KDSR, KRT2, KRT34, LAMTOR3, LAMTOR4, LGALS3BP, LIMA1, LXN, LZIC, MAP1B, MAP4, MAPRE2, MBOAT7, MFGE8, MGST1, MID1, MLYCD, MOSPD2, MRPL51, MRPS10, MT-ATP8, MTOR, MVD, NASP, NAT14, NCALD, NDUFA10, NDUFA11, NDUFA13, NDUFA3, NDUFA6, NDUFA8, NDUFA9, NDUFB10, NDUFB3, NDUFB5, NDUFC2, NDUFS1, NDUFS3, NDUFS8, NDUFV1, NDUFV2, NEDD4L, NEK7, NES, NRBP2, NT5DC3, NUCKS1, NUDT14, OGDH, PALM2AKAP2, PDAP1, PDK3, PEA15, PEX19, PFDN1, PFKL, PHF5A, PHLDB1, PLCB4, PLCD1, PLEKHA2, PMEL, PNP, PPM1F, PRKCD, PRODH, PRSS33, PTGDS, PTK7, PTMS, PTPMT1, RAB32, RABEP2, RALGAPB, RANBP1, RBBP5, RBCK1, RDH11, RDH13, REEP5, RER1, RETSAT, RHOF, ROR2, RPS14, RPS28, SCARB1, SCO1, SCRN2, SDF2L1, SDHC, SERPINB9, SERPINF1, SETD3, SFRP1, SH3GL1, SH3PXD2B, SLC16A1, SLC16A3, SLC25A1, SLC25A10, SLC25A11, SLC25A13, SLC2A1, SLC5A6, SORBS2, SPATA20, SPRYD4, ST3GAL4, STAT1, STMN2, SUB1, SVIL, TCIRG1, TECR, THUMPD3, TIMP3, TMEM176B, TMEM205, TMEM230, TRIO, TSPAN10, TSPAN6, TSPO, TTC19, TXN, TXNDC9, UBE2H, VDAC3, VPS8, VSNL1, WDR35, ZC3H14
Column: 41467_2022_31707_MOESM3_ESM.xlsx-Proteomics-_DEP-Gene_Symbol
Caption: as described in ref. 43, with lines from 47 individuals successfully reprogrammed (Supplementary Figs. **1**)  Supplementary Data 1

Paper: PMC9325891 (part 3 of 3)
